Paper: PMC11549447 (part 4 of 4)
Gene lists read by software from the paper's tables and supplementary files (Rummagene). Names were converted to human gene symbols, whatever the organism studied; row order is not kept.

Column: 44319_2024_250_MOESM3_ESM.xlsx-Summary_-_Protein-Unnamed_10
Genes (1932): AAAS AAGAB AAMP AAR2 AARS2 AARSD1 AASS ABCA13 ABCD3 ABCE1 ABCF1 ABCF2 ABHD14B ACAA1 ACAA2 ACAD9 ACADM ACADSB ACAP2 ACAT1 ACAT2 ACBD3 ACLY ACO1 ACOT13 ACOT2 ACOT7 ACP1 ACSL3 ACSL4 ACTB ACTBL2 ACTC1 ACTL6A ACTN1 ACTN4 ACTR10 ACTR1A ACTR1B ADAR ADAT3 ADD1 ADH5 ADNP ADPGK ADRM1 ADSL ADSS2 AFG2A AFG3L2 AFTPH AGK AGL AGO2 AGPS AHCY AHCYL1 AHSA1 AHSG AIFM1 AIMP1 AIMP2 AIP AKAP11 AKAP8 AKAP8L AKAP9 ALDH16A1 ALDH18A1 ALDH1B1 ALDH3A2 ALDH9A1 ALDOA ALYREF AMOT ANAPC5 ANK2 ANKEF1 ANKFY1 ANKHD1 ANKRD17 ANKRD28 ANKRD39 ANKS1A ANP32E ANXA2 ANXA6 AP1G1 AP1M1 AP1S1 AP2A1 AP2A2 AP2B1 AP2M1 AP2S1 AP3B1 AP3M1 AP3S1 APEH API5 APMAP APOB APPL1 AQR ARAF ARCN1 ARGLU1 ARHGAP17 ARHGAP21 ARHGEF1 ARHGEF10 ARHGEF12 ARHGEF2 ARID1A ARIH1 ARIH2 ARL6IP5 ARMC6 ARPC1A ARPC2 ARPC3 ARPC5 ARRB2 ASCC2 ASCC3 ASNS ASPH ASPSCR1 ATG16L1 ATG4B ATG5 ATIC ATL2 ATP1A1 ATP1B3 ATP2A1 ATP2A2 ATP5F1A ATP5F1B ATP5F1C ATP5F1D ATP5ME ATP5MF ATP5MG ATP5MK ATP5PB ATP5PD ATP5PF ATP5PO ATP6V0D1 ATP6V1A ATP6V1D ATP6V1E1 ATP6V1F ATP6V1H ATR ATRX ATXN10 ATXN2 AUP1 AURKB BABAM1 BAG2 BAG3 BAG6 BAIAP2L1 BANF1 BASP1 BAZ1A BCAP31 BCAS2 BCCIP BCKDK BCLAF1 BIRC6 BLM BLMH BLOC1S2 BLVRA BMS1 BOLA2B BOP1 BRAT1 BRCC3 BRI3BP BRIX1 BUB1 BUB1B BUB3 BUD31 BZW1 C17orf75 C19orf25 C1D C1QBP C4A C8orf33 CACTIN CACYBP CAD CALU CAMK2D CAMK2G CAMSAP3 CAND1 CAP1 CAPN1 CAPN2 CAPN7 CAPNS1 CAPRIN1 CAPZA1 CAPZA2 CARM1 CARS1 CASP7 CASP8 CBFB CBLL1 CBR1 CBX1 CBX3 CCAR1 CCAR2 CCDC124 CCDC22 CCDC47 CCDC8 CCDC86 CCDC88A CCDC93 CCNT1 CCT2 CCT3 CCT4 CCT5 CCT6A CCT7 CCT8 CD2BP2 CDC16 CDC20 CDC23 CDC27 CDC37 CDC40 CDC42 CDC42BPA CDC42BPB CDC45 CDC5L CDC73 CDIPT CDK1 CDK11A CDK12 CDK16 CDK2 CDK5 CDK5RAP3 CELF1 CENPF CEP350 CEP70 CFAP20 CHAMP1 CHCHD3 CHD1 CHD4 CHERP CHORDC1 CHTOP CHUK CIAO1 CIAO2B CIP2A CIRBP CKAP4 CKAP5 CLASP2 CLIC1 CLIC4 CLINT1 CLPP CLPTM1 CLPTM1L CLPX CLTA CLTB CLTC CMAS CMPK1 CMSS1 CNBP CNOT1 CNOT10 CNOT11 CNOT7 CNP COA3 COIL COMMD2 COMMD3 COMMD4 COMMD8 COPA COPB1 COPB2 COPE COPG1 COPG2 COPS2 COPS3 COPS4 COPS6 COPS7A COPS7B COPS8 COPZ1 COQ8A COTL1 COX5A COX5B COX6A1 COX6C COX7A2 COX7B COX7C COXFA4 CPNE1 CPNE3 CPS1 CPSF1 CPSF2 CPSF3 CPSF4 CPSF6 CPSF7 CPVL CRBN CRNKL1 CRTAP CSDE1 CSK CSNK2A1 CSNK2B CSTF1 CTBP1 CTBP2 CTNNB1 CTNNBL1 CTPS1 CTPS2 CTR9 CUL1 CUL2 CUL3 CUL4A CUL5 CWC15 CWC22 CWC25 CXorf38 CYB5A CYB5B CYB5R3 CYC1 CYFIP1 CYFIP2 CYP51A1 CYRIB DAD1 DAP3 DARS1 DAZAP1 DBN1 DCAF1 DCAF16 DCAF7 DCAF8 DCD DCK DCP1A DCUN1D5 DDA1 DDAH2 DDB1 DDI2 DDOST DDX1 DDX17 DDX18 DDX19A DDX19B DDX20 DDX21 DDX23 DDX39A DDX3X DDX41 DDX46 DDX47 DDX5 DDX50 DDX6 DEK DHCR7 DHX15 DHX16 DHX30 DHX36 DHX38 DHX40 DHX57 DHX9 DICER1 DIS3 DLAT DLD DLG5 DNA2 DNAAF10 DNAAF5 DNAH9 DNAJA1 DNAJA2 DNAJA3 DNAJB11 DNAJB2 DNAJB6 DNAJC10 DNAJC13 DNAJC21 DNAJC3 DNAJC7 DNM2 DNMT1 DOCK4 DOCK7 DPH5 DPM1 DPY30 DPYSL2 DPYSL5 DRG1 DSG2 DUS3L DUSP12 DUSP9 DYM DYNC1H1 DYNC1LI1 DYNC1LI2 DYNC2H1 DYNLL1 DYNLRB1 DYNLT1 E2F7 EARS2 EBNA1BP2 ECHDC1 ECI1 ECPAS EDC3 EDC4 EDRF1 EEF1A1 EEF1D EEF1E1 EEF1G EEF2 EFCAB5 EFTUD2 EIF1AX EIF2A EIF2AK2 EIF2S1 EIF2S2 EIF3A EIF3C EIF3D EIF3E EIF3F EIF3G EIF3I EIF3J EIF3K EIF3M EIF4A1 EIF4A3 EIF4B EIF4E EIF4G2 EIF4G3 EIF4H EIF5 EIF5A EIF5B EIF6 ELAC2 ELMO2 ELOB ELOC ELP1 ELP2 ELP3 EMC1 EMC2 EMC8 EMD EML4 ENO1 ENY2 EP300 EPB41 EPB41L2 EPPK1 EPRS1 ERAL1 ERC1 ERCC6L ERGIC3 ERH ERLIN2 ERP44 ESYT1 ETFA ETFB EWSR1 EXOC1 EXOC4 EXOC5 EXOC7 EXOC8 EXOSC1 EXOSC10 EXOSC4 EXOSC6 EXOSC8 FABP5 FADD FAF2 FAHD2A FAM120A FAM133B FAM32A FAM91A1 FANCI FAR1 FARSA FARSB FASN FASTKD2 FASTKD4 FASTKD5 FAU FBL FBP1 FBXO9 FBXW11 FDPS FDXR FECH FEN1 FIP1L1 FKBP4 FKBP5 FKBP8 FLAD1 FLG2 FLII FLNA FLNB FLNC FLOT1 FMR1 FOXP4 FPGS FRG1 FSCN1 FTSJ3 FUBP3 FXR1 G3BP1 G3BP2 GADD45GIP1 GAK GALE GALK1 GANAB GAPDH GART GATAD2A GATAD2B GATD3 GBF1 GCA GCAT GCFC2 GCLM GCN1 GDI2 GEMIN4 GEMIN5 GET3 GFM1 GID8 GIGYF2 GINS3 GIT1 GIT2 GLE1 GLG1 GLRX3 GLUD1 GMFB GMPPA GMPPB GMPS GNL1 GNL3 GNL3L GNPNAT1 GOLGA3 GOLIM4 GOLPH3 GOSR2 GOT2 GPD1L GPD2 GPKOW GPN1 GPRASP2 GPS1 GRHPR GRK2 GRN GRPEL1 GRPEL2 GRSF1 GRWD1 GSPT2 GSTK1 GSTO1 GTF2B GTF2H2C GTF2I GTF3C1 GTF3C3 GTF3C4 GTF3C5 GTPBP3 GTPBP4 GYS1 H1-10 H1-2 H2AC12 H2AC8 H2AZ2 H2BC21 HACD3 HACL2 HADHA HADHB HAT1 HAUS3 HAX1 HBA1 HBB HBS1L HDAC1 HDAC2 HDAC3 HDDC2 HDHD5 HDLBP HEATR1 HEATR3 HECTD1 HECTD3 HELLS HELZ HERC1 HGH1 HIBADH HIBCH HINT1 HINT3 HK1 HK2 HLA-A HMCES HMGB1 HMGN1 HMGN2 HMOX1 HNRNPLL HNRNPUL1 HNRNPUL2 HOMER1 HOMER2 HOMER3 HPF1 HPRT1 HPS6 HRNR HSD17B12 HSD17B4 HSDL2 HSP90AA1 HSP90AB1 HSP90B1 HSPA14 HSPA1A HSPA2 HSPA4L HSPA5 HSPA8 HSPA9 HSPBP1 HSPD1 HSPH1 HTATSF1 HUWE1 IARS1 IARS2 IDH1 IDH2 IDH3A IDH3B IDH3G IFRD1 IFRD2 IFT122 IFT25 IFT57 IGF2BP1 IGF2BP2 IGF2BP3 IGF2R IK ILF2 ILK ILKAP IMMT IMPDH2 INA INPP4A INPPL1 INTS3 INTS9 IPO4 IPO5 IPO7 IPO8 IPO9 IQGAP1 IRF3 IRS4 IST1 ISY1 ITPA IVNS1ABP JAK1 JUP KCMF1 KDELR2 KDM1A KDM3B KEAP1 KHDRBS1 KHSRP KIF11 KIF13B KIF1A KIF21A KIF2A KIF5B KIFBP KLC2 KLC3 KLC4 KLHL11 KPNA1 KPNA2 KPNA3 KPNA4 KPNA5 KPNA6 KPNB1 KPRP KRI1 KRR1 KTN1 KYAT3 L2HGDH LAGE3 LAMP1 LAMP2 LAP3 LARP4 LARP4B LARS1 LAS1L LBR LCMT1 LDHA LDHB LETM1 LIG1 LIG3 LIMD1 LIMS1 LIN28B LIN7A LLGL1 LMAN1 LMAN2 LMO7 LONP1 LPCAT1 LRATD2 LRCH2 LRCH3 LRPPRC LRRC1 LRRC40 LRRC47 LRRC59 LRWD1 LSG1 LSM12 LSM4 LTA4H LTN1 LTV1 LUC7L LUC7L2 LUC7L3 LXN LYAR LYPLA1 LYPLA2 LYPLAL1 MAD2L1 MAEA MAGED1 MAGED2 MAGOHB MAIP1 MALT1 MAP1B MAP2K1 MAP2K2 MAP2K7 MAP4 MAP4K4 MAP7 MAP7D1 MARK3 MAT1A MAT2A MBD3 MBNL1 MCAT MCCC1 MCM2 MCM3 MCM4 MCM5 MCM6 MCM7 MCMBP MDC1 MDH1 MDN1 MED1 MEMO1 METAP2 METTL13 MFAP1 MFN2 MGA MID1 MIF MIS18A MKRN2 MLF2 MLLT11 MLST8 MMS19 MMUT MOB1A MOGS MON2 MOV10 MPDU1 MPHOSPH6 MPRIP MRE11 MRI1 MRM3 MRPL10 MRPL11 MRPL12 MRPL15 MRPL18 MRPL21 MRPL23 MRPL24 MRPL30 MRPL37 MRPL38 MRPL39 MRPL4 MRPL41 MRPL46 MRPL47 MRPL48 MRPL49 MRPL50 MRPL53 MRPL55 MRPL58 MRPS14 MRPS16 MRPS17 MRPS18B MRPS2 MRPS22 MRPS23 MRPS25 MRPS26 MRPS27 MRPS28 MRPS31 MRPS34 MRPS35 MRPS5 MRPS7 MRPS9 MRTO4 MSH2 MSH3 MSH6 MST1 MSTO1 MT-CO2 MTA1 MTA2 MTA3 MTCH2 MTHFD1 MTHFD1L MTIF2 MTMR1 MTMR14 MTMR6 MTMR9 MTR MTREX MTX1 MYBBP1A MYCBP MYEF2 MYH10 MYH14 MYH9 MYL12A MYL6 MYL6B MYO18A MYO1B MYO1C MYO1D MZT2A NAA10 NAA15 NAA20 NAA25 NAE1 NAIP NAMPT NANS NAP1L1 NAP1L4 NARS1 NARS2 NASP NAXE NCAPG NCAPG2 NCAPH NCBP1 NCBP3 NCDN NCKAP1 NCLN NCOA5 NDRG1 NDRG3 NDUFA10 NDUFA13 NDUFA2 NDUFA3 NDUFA5 NDUFA6 NDUFA8 NDUFAB1 NDUFAF3 NDUFAF4 NDUFB10 NDUFB11 NDUFB2 NDUFB3 NDUFB4 NDUFB7 NDUFB9 NDUFS1 NDUFS2 NDUFS3 NDUFS5 NDUFS7 NDUFS8 NDUFV1 NDUFV2 NEDD8 NEFL NEFM NEK7 NEK9 NELFB NEURL4 NIBAN2 NIP7 NIPSNAP1 NKAP NKIRAS2 NKRF NLE1 NMD3 NME2 NOB1 NOC2L NOL10 NOL11 NOL9 NOMO2 NONO NOP14 NOP2 NOP56 NOP58 NOSIP NPEPPS NPLOC4 NPM1 NPM3 NRBP1 NSDHL NSF NSRP1 NSUN2 NT5C2 NT5DC1 NTPCR NUB1 NUBP2 NUCLEOLIN NUDC NUDT21 NUP107 NUP133 NUP153 NUP155 NUP160 NUP188 NUP205 NUP210 NUP214 NUP37 NUP42 NUP50 NUP54 NUP62 NUP85 NUP88 NUP93 NUP98 NVL NXF1 OBI1 OCIAD1 OCRL OGA OGFR OGT OPA1 ORC2 ORC5 OSBPL8 OSGEP OSTF1 OTUB1 OTUD4 OTUD6B OTULIN OXA1L OXCT1 P3H1 P4HB PABPN1 PACSIN2 PAF1 PAFAH1B1 PAICS PAIP1 PANK4 PAPSS1 PAPSS2 PARP1 PC PCGF6 PCID2 PCNA PCYOX1 PCYT1A PDCD5 PDCD6 PDE12 PDHA1 PDHB PDIA3 PDIA6 PDK1 PDLIM5 PDS5A PDS5B PDXDC1 PDXP PELO PELP1 PES1 PEX14 PFAS PFKFB2 PFKFB3 PFKL PFKM PFKP PGAM5 PGD PGK1 PGLS PGM1 PGM2 PGM3 PGP PGRMC1 PGRMC2 PHB1 PHF3 PHF5A PHF6 PHGDH PI4KA PIGK PIGS PIH1D1 PIK3C2A PIK3R1 PIK3R4 PIN1 PITPNA PITPNB PITRM1 PKM PKN1 PKN2 PLAA PLK1 PLOD1 PLPBP PLRG1 PLS1 PLS3 PMPCA PMPCB PNMA2 PNN POGZ POLA1 POLA2 POLD1 POLD2 POLD3 POLDIP2 POLDIP3 POLE2 POLR1A POLR1B POLR1C POLR1D POLR2A POLR2B POLR2C POLR2E POLR2H POLR2I POLR2L POLR3A POLR3B POLR3C POLRMT POR PPIA PPID PPIE PPIG PPIH PPIL1 PPIL4 PPM1B PPP1CA PPP1CB PPP1CC PPP1R12A PPP1R8 PPP2CA PPP2R1A PPP2R1B PPP2R5C PPP2R5D PPP4R1 PPP4R3A PPP5C PPP6C PPP6R1 PPP6R3 PPT1 PRC1 PRDX1 PRDX2 PRDX3 PRDX6 PREP PREPL PRKCA PRKCD PRKCI PRKDC PRMT1 PRMT2IP PRMT3 PRMT5 PRPF19 PRPF3 PRPF31 PRPF38A PRPF4 PRPF40A PRPF6 PRPF8 PRPH PRPS1 PRPS2 PRPSAP1 PRPSAP2 PRRC2A PRRC2C PSAP PSIP1 PSMA1 PSMA2 PSMA3 PSMA4 PSMA5 PSMA6 PSMA7 PSMB1 PSMB2 PSMB3 PSMB5 PSMC1 PSMC2 PSMC4 PSMC5 PSMD1 PSMD10 PSMD11 PSMD12 PSMD13 PSMD14 PSMD2 PSMD3 PSMD4 PSMD6 PSMD7 PSMD8 PSMD9 PSME2 PSME3 PSMG1 PSMG2 PSPC1 PTCD3 PTGES2 PTPN1 PTRH2 PTS PURA PWP1 PWP2 PYCR1 PYCR2 PYCR3 PYGB PYGL PYM1 PYROXD1 QPCT QPCTL QRICH1 QTRT2 R3HDM1 RAB10 RAB11A RAB14 RAB1A RAB1B RAB3GAP1 RAB3GAP2 RAB5C RABEPK RABGGTA RABL3 RACK1 RAD21 RAD50 RADX RAE1 RAI14 RALY RAN RANBP1 RANBP2 RANBP9 RANGAP1 RAP1A RAP1GDS1 RARS1 RBBP4 RBBP6 RBBP7 RBBP9 RBFOX1 RBM14 RBM15 RBM17 RBM22 RBM25 RBM26 RBM27 RBM3 RBM34 RBM39 RBM4 RBM5 RBM6 RBM8A RBMX RBX1 RCC1 RCN1 RCN2 RDH11 RECQL RFC1 RFC2 RFC3 RFC4 RFC5 RHOA RIC8A RIF1 RIMOC1 RING1 RIOK1 RIPK1 RMDN3 RMND5A RNASEH2A RNF126 RNF138 RNF2 RNF20 RNF40 RNGTT RNH1 RNPEP RNPS1 RO60 ROCK1 RP1 RPA1 RPA3 RPF2 RPL10 RPL10A RPL11 RPL12 RPL13 RPL13A RPL14 RPL15 RPL17 RPL18 RPL18A RPL19 RPL21 RPL22 RPL23 RPL23A RPL24 RPL26 RPL26L1 RPL27 RPL27A RPL28 RPL29 RPL3 RPL30 RPL31 RPL32 RPL34 RPL35 RPL35A RPL36 RPL36A RPL36AL RPL37 RPL37A RPL38 RPL4 RPL5 RPL6 RPL7 RPL7A RPL8 RPL9 RPLP0 RPLP1 RPLP2 RPN1 RPN2 RPP30 RPRD1A RPRD2 RPS10 RPS11 RPS12 RPS13 RPS14 RPS15 RPS15A RPS16 RPS17 RPS18 RPS19 RPS2 RPS20 RPS21 RPS23 RPS24 RPS25 RPS26 RPS27 RPS27A RPS27L RPS28 RPS29 RPS3 RPS3A RPS4X RPS5 RPS7 RPS8 RPS9 RPSA RRBP1 RRM1 RRM2 RRP1 RRP15 RRP1B RSL1D1 RSRC1 RTCA RTCB RTF2 RTN3 RTRAF RUVBL1 RUVBL2 S100A7 S100A8 S100A9 SACM1L SAE1 SAFB SAFB2 SAMHD1 SAP18 SAR1A SARNP SART1 SART3 SATB2 SBDS SCAF4 SCAF8 SCAMP3 SCFD1 SCML2 SCYL1 SCYL2 SDF2L1 SDF4 SDHA SDHB SEC11A SEC13 SEC16A SEC22B SEC23A SEC23B SEC23IP SEC24A SEC24B SEC24C SEC24D SEC31A SEC61B SEC63 SEH1L SENP3 SEPTIN9 SERBP1 SERPINH1 SETD1A SF1 SF3B1 SF3B2 SF3B3 SF3B4 SF3B5 SF3B6 SFXN1 SHMT1 SHMT2 SHPK SIPA1L2 SKA1 SKIC2 SKIC3 SKIC8 SKP1 SKP2 SLAIN1 SLAIN2 SLC1A5 SLC25A1 SLC25A10 SLC25A11 SLC25A12 SLC25A13 SLC25A3 SLC25A4 SLC25A5 SLC25A6 SLC27A4 SLC3A2 SLFN11 SLIRP SLIT2 SLU7 SMAD5 SMARCA4 SMARCA5 SMARCAD1 SMARCB1 SMARCC1 SMARCC2 SMARCE1 SMC2 SMC3 SMC4 SMCHD1 SMG8 SMS SMU1 SNAP29 SNAPIN SND1 SNRNP27 SNRNP40 SNU13 SNX27 SNX4 SNX6 SNX9 SORD SORT1 SPAG5 SPAG9 SPART SPC24 SPCS2 SPIN1 SPIN2A SPOUT1 SPTAN1 SPTBN1 SPTLC1 SRI SRM SRP14 SRP19 SRP54 SRP68 SRP72 SRP9 SRPK1 SRPRA SRPRB SRRM2 SRRT SRSF1 SRSF10 SRSF11 SRSF2 SRSF3 SRSF4 SRSF5 SRSF6 SRSF7 SRSF9 SSB SSBP1 SSR1 SSR2 SSR4 SSRP1 SSU72 STAM STAT1 STAT3 STAU1 STEEP1 STIP1 STK25 STK26 STK3 STK38L STOML2 STRAP STRN STT3A STUB1 STXBP2 STXBP3 SUCLG1 SUCLG2 SUGT1 SUMO1 SUN2 SUPT16H SUPT5H SUPT6H SURF4 SYNCRIP TAB1 TAB2 TAB3 TACO1 TAF15 TAF4 TAGLN2 TARDBP TARS1 TARS2 TARS3 TASOR TBC1D23 TBC1D4 TBCB TBCD TBK1 TBL1XR1 TBL2 TBL3 TCAF1 TCF25 TCOF1 TECR TELO2 TES TEX10 TFIP11 THOC2 THOC3 THOC6 THOP1 TIA1 TIMM13 TIMM44 TIMM50 TLE1 TLE3 TLE4 TLE5 TMCO1 TMED1 TMED10 TMED2 TMED7 TMED9 TMEM11 TMEM33 TMEM43 TMPO TMX1 TMX2 TMX3 TNPO1 TNRC6B TOE1 TOMM22 TOMM34 TOMM40 TOMM70 TONSL TOP2A TOP2B TP53RK TPP2 TRA2A TRA2B TRAFD1 TRAM1 TRAP1 TRAPPC3 TRAPPC5 TRAPPC8 TRIM21 TRIM24 TRIM25 TRIM27 TRIM28 TRIM32 TRIM33 TRIP12 TRIP13 TRMT1 TRMT10C TRMT112 TRMT13 TRMT1L TRMT2A TRMT6 TRUB1 TSLIG3A TSN TSNAX TSR1 TTC1 TTC38 TTC4 TTC9C TTF2 TTK TUBA1A TUBA1C TUBA4A TUBB TUBB2A TUBB2B TUBB3 TUBB6 TUBG1 TUFM TXN2 TXNDC17 TXNDC9 TXNL1 TYW3 U2AF1 U2AF2 U2SURP UBA1 UBA52 UBAP2L UBE2C UBE2E1 UBE2G2 UBE2I UBE2M UBE2O UBE2Q1 UBE2Z UBE3A UBE3C UBL5 UBR4 UBR5 UBXN6 UCHL1 UCHL5 UCK2 UFL1 UGDH UHRF1 UMPS UNC45A UPF1 UQCRB UQCRC1 UQCRC2 UQCRFS1 UQCRH UQCRQ URGCP UROD USP10 USP11 USP14 USP15 USP22 USP24 USP33 USP39 USP48 USP5 USP7 USP9X UTP18 UTP4 UTRN VAPA VARS1 VAT1 VCP VCPIP1 VDAC1 VDAC2 VDAC3 VIRMA VPS11 VPS16 VPS18 VPS25 VPS26A VPS26B VPS33A VPS33B VPS35 VPS45 VPS4A VPS51 VPS52 VRK1 VTA1 WAPL WARS1 WDFY1 WDHD1 WDR1 WDR18 WDR26 WDR3 WDR33 WDR36 WDR41 WDR43 WDR5 WDR6 WDR70 WDR75 WDR77 WDR82 WDTC1 WNK1 WRAP53 WRNIP1 XAB2 XRCC1 XRN1 XRN2 YBX1 YBX3 YIPF5 YME1L1 YOD1 YTHDC1 YTHDC2 YTHDF1 YTHDF2 ZBTB2 ZBTB35 ZC3H11A ZC3H13 ZC3H15 ZC3H18 ZC3H4 ZC3H7A ZC3H7B ZC3HAV1 ZCCHC8 ZFR ZGPAT ZMYM1 ZMYM2 ZMYM3 ZMYM4 ZMYND8 ZNF296 ZNF326 ZNF598 ZNF639 ZNG1A ZRANB2 ZZEF1

Column: 44319_2024_250_MOESM3_ESM.xlsx-Change_Mutant_vs_WT-Unnamed_8
Genes (68): AAGAB ADAT3 ARAF ATP5F1D BASP1 BLMH CAPN7 CBFB CBR1 CCDC88C CDC42BPB DDX47 DHX57 DNAJC3 DUSP9 EXOSC6 FBXL18 HACL2 HOMER2 HPS6 HSPA5 IARS2 IFT25 INPPL1 IRS4 LARS1 LRRC40 MRPL37 MRPS18B MTMR6 NLE1 NMD3 NOL9 OXCT1 P4HB PIH1D1 PLK1 POLR3A PPIL1 PPP5C PPT1 PSMB3 RADX RBM5 RPLP2 RPTOR S100A7 S100A8 S100A9 SCML2 SEC23IP SETD1A SKP1 SORD TBK1 TBL2 TCAF1 TFIP11 TRMT1L TSR1 TYW3 VRK1 WDR33 WDR36 WDR77 YTHDC2 ZFR ZMYM2

Column: 44319_2024_250_MOESM3_ESM.xlsx-Change_Mutant_vs_WT-Unnamed_10
Genes (118): AAGAB ABCA13 ADAT3 ADPGK ARAF ARHGAP17 ARRB2 ATP5F1D BASP1 BLMH C8orf33 CAMK2G CAPN7 CASP7 CBFB CBLL1 CBR1 CDC42BPA CDC42BPB CDIPT CEP70 CLTB CMSS1 CPSF7 DDX47 DHX57 DNA2 DNAJC3 DUSP9 EFCAB5 EXOSC6 FAM120A FBXW11 FPGS GINS3 GLE1 GOT2 HACL2 HPS6 HSP90AA1 HSPA1A HSPA5 IARS2 IFT25 INPP4A INPPL1 IRS4 KDELR2 KDM1A KLC4 KYAT3 LARS1 LRCH2 LRRC40 MAGED2 MRPL37 MRPL48 MRPS18B MTMR6 NASP NLE1 NMD3 NOL9 NUP42 OXCT1 P4HB PIH1D1 PLK1 POLR3A POLR3B PPIL1 PPM1B PPP5C PPT1 PSAP PSMB3 QTRT2 RABEPK RADX RBM39 RBM5 RPLP2 S100A7 S100A8 S100A9 SCML2 SEC23IP SETD1A SKP1 SMG8 SORD SPAG9 SPIN2A TBK1 TBL2 TCAF1 TFIP11 TMX2 TOP2A TRAM1 TRIM27 TRMT1 TRMT1L TSR1 TYW3 UBR5 UHRF1 USP33 VRK1 WDR33 WDR36 WDR77 WRNIP1 YME1L1 YTHDC2 ZFR ZMYM2 ZMYM4
